Paper: PMC13442654
Source: Rummagene, which extracts columns of genes from supplementary tables. Genes are given as human symbols even where the study used another organism, and not in the table's order.

Column: IMT2-9999-e70167-s002.xlsx-S1-Table_S1_Antibodies_and_staining_reagents_used_in_this_study; IMT2-5-e70167-s001.xlsx-S1-Table_S1_Antibodies_and_staining_reagents_used_in_this_study
Genes (21): CCL5 CCR7 CD14 CD19 CD27 CD38 CD4 CD68 CD86 CD8A CSF3R CXCL10 CXCR1 CXCR4 CXCR6 FCGR3B GZMA GZMB LAG3 MRC1 NCAM1

Column: IMT2-9999-e70167-s002.xlsx-S4-Unnamed_1; IMT2-5-e70167-s001.xlsx-S4-Unnamed_1
Genes (25): AFF3 BANK1 CD14 CD3D CD3E CD3G CD68 CD79A DERL3 FCRL1 GNLY IL32 ITM2C JCHAIN KLRB1 KLRD1 KLRF1 LCK MS4A1 MS4A6A MZB1 NKG7 S100A8 S100A9 TNFRSF17

Column: IMT2-9999-e70167-s002.xlsx-S4-Unnamed_4; IMT2-5-e70167-s001.xlsx-S4-Unnamed_4
Genes (22): AIM2 BACH2 CCNB1 CD19 CD27 CD38 CD79A CD82 CDK1 FCER2 IL4R IRF4 MKI67 MS4A1 MZB1 SDC1 TCL1A TFEC TNFRSF17 TOP2A TYMS XBP1

Column: IMT2-9999-e70167-s002.xlsx-S4-Unnamed_7; IMT2-5-e70167-s001.xlsx-S4-Unnamed_7
Genes (35): C1QA C1QB C1QC CCL5 CD14 CD1C CLEC10A CLEC4C CSF1R CSF3R CX3CR1 FCER1A FCGR3A FCGR3B FCN1 GNLY GZMA GZMH HLA-DRA HLA-DRB1 IL1R2 IRF7 LILRA4 LILRB1 LRMDA MMP9 PLBD1 PLD4 PLXDC2 PRF1 S100A8 S100A9 TLR9 VCAN ZEB2

Column: IMT2-9999-e70167-s002.xlsx-S4-Unnamed_10; IMT2-5-e70167-s001.xlsx-S4-Unnamed_10
Genes (19): AOAH CCR7 CD4 CD40LG CD8A CD8B FCGR3A GNLY GZMA IL6R IL7R KLRB1 KLRD1 KLRF1 LAG3 LTB PLEK TCF7 TYROBP

Column: IMT2-9999-e70167-s002.xlsx-S4-Unnamed_13; IMT2-5-e70167-s001.xlsx-S4-Unnamed_13
Genes (27): CCL4 CCR7 CD27 CD38 CD44 CHI3L2 FCRL6 GNLY GZMH GZMK IL7R KLRB1 KLRG1 LAG3 LEF1 LTB MKI67 NELL2 NKG7 PCNA RORC RRM2 SELL SLC4A10 STMN1 TCF7 TYMS
